Paper: PMC10996203
Gene lists read by software from the paper's tables and supplementary files (Rummagene). Names were converted to human gene symbols, whatever the organism studied; row order is not kept.

Column: 12864_2024_10204_MOESM4_ESM.xls-HMGB1_vs_Ctrl_Down_DEG-Unnamed_11
Genes (327): TMA7, SULT1A1, C1orf35, JDP2, ANAPC15, TIGD5, FKBP2, GPATCH4, GMDS, ZNF395, FLYWCH2, ZNF326, CPLX1, TRAPPC5, FAM161A, ANP32A, CHCHD10, TLCD2, LRRIQ1, FBL, ZNF133, DRC10, USP35, TIMELESS, ALDH16A1, NPM3, BORCS6, MBD3, MACROD1, MYL6B, ZBTB47, RRS1, GJC2, ARPIN-AP3S2, PROB1, PTMA, LAS1L, BASP1, MT-ND6, MED11, TCEAL9, WNT10B, SPINK5, ZNF784, COQ9, MAOB, CPOX, RSPO3, PELP1, PARD3B, UROD, HAUS4, EHBP1L1, NUDT8, DDRGK1, APEX1, TPM2, HCFC1R1, KCTD17, ZNF362, CROCC, SERF2, SAXO6, HIRIP3, LRRC23, LENG1, TRPT1, MRPS34, GAMT, IFTAP, CCDC12, MAP2K6, CCDC78, BTN3A2, CCDC40, ATF5, UPF3B, PSMG1, ST14, CCDC191, ZNF688, CFDP1, GADD45GIP1, HDAC5, FAHD2B, FAM50A, CHCHD6, CENPT, NHERF2, UBXN1, DTD2, BCAP31, EFHD2, DBN1, PPP4C, ESPN, ZBTB22, MCM3, ALPI, DDN, CAMKK1, A4GALT, NUCLEOLIN, SAMD11, POU5F1, ANKZF1, TAF15, LMTK3, ERICH1, C1orf226, UPF3A, TFPT, CCDC85B, ANP32B, NDUFB10, INO80B, HSPB7, PDAP1, RNF187, NEDD8-MDP1, PPM1G, TSR3, NDUFB7, ACSM3, SH3BP5, PLCB3, SMOC1, HYPK, CCDC124, SNCA, LAMTOR4, NOP16, RAB3A, LENG9, PPAN-P2RY11, NMI, XPA, MAP7D1, CCDC34, PAF1, LRRC45, RRP1, SMARCC2, RAB5IF, CDK2AP1, NUCB1, BRMS1, HRAS, MATK, ACOT13, ENDOG, R3HCC1, EWSR1, PSIP1, GPS2, TMCO6, FRA10AC1, RABEP2, RGP1, PQBP1, NDUFA1, NT5C, RAB13, NFKBIL1, PAQR7, TYMP, IFT54, BFSP1, FGB, ARPIN, MIEN1, SLC50A1, PDK4, RPL39L, PDCD7, EIF5B, MVD, ISY1-RAB43, PTMS, ASPHD1, CCDC28B, TMEM160, DGCR6L, PES1, HLA-B, UQCC4, MAP7, RAMACL, BATF3, HDGFL2, ZNF428, LYAR, ZSWIM9, TNNT2, GALM, GAR1, PMVK, RCOR2, SPR, SLC24A1, PET117, SLC12A9, CHCHD4, PAQR6, FBXO4, OS9, PPP1R35, MYO15B, LZTS2, UQCRH, PUS1, PODXL2, RSRC1, HMG20B, ALDH7A1, KCTD11, C1orf56, BCL7C, IRX3, DHRS4, SAC3D1, DDAH2, LAMB2, NTHL1, HEXD, C1R, FBXO2, TCEA3, P2RY11, SYT12, MPND, AQP3, PDE10A, PHLDB3, CNPY4, ZNHIT6, COL9A3, REX1BD, PACSIN3, SNRPD1, FAHD2A, KRT16, MXD3, ALDH3A1, TUT1, ARHGEF35, GHDC, COL15A1, TCEANC2, MFAP1, PAQR4, SELENBP1, HMGB3, HOXB7, TUBA1A, MRPS5, PFDN6, ATP6V1F, CEP131, PRELID3A, HOMEZ, FN3K, CENPB, FSTL4, SMARCE1, TCEAL4, APOL1, ACSF2, SNRNP35, SORCS2, ARL3, RHOV, HMGN5, ANTKMT, PAGR1, DDIT4, TBCA, C6orf47, SNAPC5, ANKRD37, STX4, POP5, GOLGA6L2, BEX3, SNCG, EI24, CFAP36, RCN3, NUDT16, ANP32E, ZCCHC17, WDR83, PLEKHJ1, PHF14, NPR1, PSMG3, PICK1, CIAO2A, CALR, EBP, TEDC1, NUDT1, STX10, NNMT, TRIM41, MRPS26, CA11, ROGDI, CDKN2C, RETSAT, MAZ, HNRNPUL2, CRELD2, SOX12, USH1C, FBXW4, PBXIP1, S100A13, SPAG7, RCCD1, MTIF3, NDUFAF2, CCHCR1, DOK1, ETV2, TNNT1, MVP

Column: 12864_2024_10204_MOESM4_ESM.xls-HMGB1_vs_Ctrl_Up_DEG-Unnamed_11
Genes (295): FBXO42, ZNF665, FRMD6, LMTK2, TRPV3, KANSL1L, INPP4B, ZNF432, CHM, DAPK1, IL6ST, RAP2C, MAPK13, POU6F1, HOXA10, ARHGAP29, BCL10, ZNF765, NBPF10, TENT5B, TET2, GAL, ZNF675, LCOR, KIAA1549L, FCGBP, ASGR1, UCN2, RAB30, SYDE2, PDP1, COL17A1, KMT2C, FES, NEK7, ZBTB34, S1PR1, MROH8, GNG5, KANSL1, NF1, SP140, HDAC9, DUSP5, TREML2, NR1D1, ZNF468, GDPD5, KAT2B, TXNIP, PPARGC1A, NBPF14, HMGB1, FBXO32, MSRB3, MMP19, SDCBP, SACK1A, PAPPA2, GDF15, DDIAS, F8A3, IRX2, CPEB4, SLC43A1, APC, PIK3CD, IL11, SLAMF7, NLRP10, HIPK3, DUSP6, ATP2B4, AHNAK, ZNF260, GABPB1, FOSB, ZNF91, INPP5D, ATOSA, GRIN2C, HLX, ANKRD18A, CCDC62, ID2, LTBP2, AFF4, FAM91A1, ADNP2, HEPHL1, ABCC9, ZNF195, LYPD3, RPP30, EMP1, RAPH1, CPA4, ZNF800, MROH1, SHISA9, CD163L1, NFAT5, TMEM154, PFKFB4, TMTC3, NEMP1, NR2C2, TIPARP, ZNF221, EPG5, VWDE, NRP1, PTAR1, ZMAT3, CYP2C18, NBPF26, REPS2, FLNC, PKD1L2, TJP1, ZBED6, CEP192, EGR1, AP5M1, PHLPP2, ASTN2, PGF, NBPF19, IL7R, TANC2, TGFB2, GLCCI1, AKT3, DOCK4, SLC36A1, NT5E, HOXD12, ATP7A, TUBGCP4, PTCH2, RUNX1, E2F7, GPR75, MAPK8, ZNF841, CCNT1, FAT1, CDK17, ZNF431, LURAP1L, RSPRY1, TRIM15, KITLG, JAG1, GPR132, PAQR3, ITGA2, SMG1, CDKN1A, NCOA2, MAOA, CLCN6, ZNF804A, FGF1, KDM6A, GREB1, MED13, TBC1D8B, RFX1, REL, SYNJ1, ANKRD1, NFATC2, GATA6, RRM2B, TAOK1, SPOPL, ROR1, EPHB2, HSF2, PTGER4, RTL1, ZFAND5, TNFRSF10C, ANKRD44, USF3, MAML2, SULF2, SNAPC1, SPRY4, DUSP4, CSRNP1, AHR, KMT2A, STAM, ZNF211, TFAP2C, REV3L, SCAMP2, MED13L, DNAH2, IL2RG, NEDD4L, IKZF5, APC2, MAST4, MBNL2, ANKRD33B, VGLL3, PDZD2, NAV2, UBR1, ATF3, CARD16, GRB7, SPANXB1, PTGS2, GNA13, FRS2, SOAT1, NBPF12, EFNB2, IFNE, AMIGO2, FAM13B, PGM2, PKP2, SLC9A1, ZNF699, PROSER1, DNASE1, PRRG2, SZT2, CDC42EP3, C17orf107, SCUBE2, CMKLR2, CHD2, MYH15, DNAH1, SLC30A7, CCDC144A, LIN7C, PAQR5, SYNJ2, NCR3LG1, PABPC1L, FAM8A1, LOXL4, C9orf153, AOX1, KLF10, UGCG, ARRDC4, RHBDF1, CCSER2, CD274, IFITM10, TLR4, TRAPPC10, TNKS, DCBLD2, WASHC4, SPACDR, CUL5, FNDC3B, PHLDA1, KLF6, CDCP1, LRRC8C, PDPK1, XRN1, SAMD8, TEX101, HELZ, SYNE1, LAPTM5, SEC24B, NOTCH2, TBX3, ZNF493, LIN54, RICTOR, TMED7, SLC34A3, CYP1A1, KLF3, ABL2, TRANK1, MEST, FBXL18, NBPF20, TMEM131, INO80D, STK17A
